Source: Rummagene, which extracts columns of genes from supplementary tables. Genes are given as human symbols even where the study used another organism, and not in the table's order.

Genes (16): EPCAM HLA-DPA1 HLA-DPB1 HLA-DRA HLA-DRB1 IFITM3 KRT17 KRT18 KRT19 KRT7 LGALS3 PERP RPLP1 RPS6 S100A11 S100A6
Column: Table2.XLSX-Table_S1A-Table_S1A_Selected_significant_markers_for_epithelial_sub-populations

Genes (27): EPCAM HLA-DPA1 HLA-DPB1 HLA-DRA HLA-DRB1 IFIT1 IFIT2 IFIT3 IFITM1 IFITM2 IFITM3 ISG15 KIAA1217 KRT17 KRT18 KRT19 KRT7 LGALS3 LIPA MAML2 MECOM PERP RPLP1 RPS6 S100A11 S100A6 WT1
Column: Table2.XLSX-Table_S1A-Unnamed_7

Genes (24): ANP32E ATAD2 AURKA CCNA2 CCNB1 CCNB2 CD24 CD46 CD55 CD59 CDK1 CENPF CKAP5 DCTN3 GTSE1 HMGB2 MKI67 NASP NUSAP1 PCNA SMC4 SOX4 TOP2A TUBB4B
Column: Table2.XLSX-Table_S1C-Table_S1C_Selected_significant_markers_for_ESC_subpopulations

Genes (38): ACTA2 APOD APOLD1 CCL2 CCL21 DPT FAP FBXL7 FGF7 IER3 IFI27 IFI44 IFI44L IFI6 IFIH1 IFIT1 IFIT2 IFIT3 IGFBP4 IL6 KIF26B LIPA MCAM MMP11 MMP2 MYL9 MYLK NFKB1 NFKBIA NFKBIZ PDPN PLXND1 S100A4 SERPINE2 SGK1 TGFBR3 THY1 VEGFA
Column: Table3.XLSX-Table_S2A-Table_S2A_Selected_cluster_markers_for_fibroblast_sub-populations

Genes (7): ACKR1 CD74 HECW2 KIAA1217 RACK1 RGCC S100A6
Column: Table4.XLSX-Table_S3A-Table_S3A_Selected_cluster_markers_for_endothelial_sub-populations

Paper: PMC10847324
